Paper: PMC4414715
Gene lists read by software from the paper's tables and supplementary files (Rummagene). Names were converted to human gene symbols, whatever the organism studied; row order is not kept.

Column: v1.xml-Table_2-Unnamed_0
Genes (9): ALDH1A1, ALDH1A2, ALDH1A3, ALDH1B1, ALDH1L1, ALDH2, ALDH3A1, ALDH4A1, ALDH5A1
